Gene lists read by software from the paper's tables and supplementary files (Rummagene). Names were converted to human gene symbols, whatever the organism studied; row order is not kept.

Genes (131): ABL1, ABL2, AKT1, AKT1S1, AKT2, AKT3, APC, AXIN1, BAD, BAK1, BAX, BCL2, BCL2L1, BCL2L11, BID, CASP3, CASP8, CASP9, CCND1, CDK4, CDKN1A, CDKN2A, CEBPB, CREB1, CTNNB1, CXCL8, CYCS, DCX, DEPTOR, DLL1, DLL3, DLL4, DVL1, E2F1, EEF1A1, EGF, EGFR, EIF4E, EIF4EBP1, ERBB2, ERBB3, ESR1, FADD, FAS, FASLG, FOXO1, FOXO3, FZD3, GATA3, GRB2, GRB7, GSK3B, HES1, HEY1, HRAS, HSP90AA1, IGF1, IGF1R, IL1B, IL6, IL6R, INS, INSR, IRS1, JAK2, JUN, JUP, KMT2D, KRAS, KRT14, LATS1, LCK, MAP2K1, MAP2K2, MAPK1, MAPK3, MAPK8, MAPKAP1, MCL1, MDM2, MLST8, MTOR, MYC, MYOD1, MYOG, NEDD4L, NF1, NF2, NFKB1, NOS3, NOTCH1, NRAS, NRG1, PAK1, PAK2, PAX7, PDPK1, PGR, PIK3CA, PIK3R1, PIM1, PPARG, PRKAA2, PRKACA, PRR5, PTEN, RAC1, RAF1, RB1, RELA, RHEB, RICTOR, RND1, RPS6KB1, RPTOR, SGK1, SOS1, SRC, STAT1, STAT3, STAT5A, STK11, STS, TCF4, TEAD1, TP53, TRADD, TSC2, TWIST1, WNT1, YAP1
Column: pone.0298788.s001.xlsx-List_of_nodes-HGNC_gene_name

Genes (101): ABL1, ABL2, APC, AXIN1, BAD, BAK1, BAX, BCL2, BCL2L11, BID, CASP3, CASP8, CASP9, CDKN2A, CEBPB, CREB1, CTNNB1, CXCL8, CYCS, DCX, DVL1, E2F1, EGF, EGFR, EIF4E, ERBB2, ERBB3, ESR1, FADD, FAS, FASLG, FOXO1, FOXO3, FZD3, GATA3, GRB2, GRB7, GSK3B, HES1, HEY1, HRAS, HSP90AA1, IGF1, IGF1R, IL1B, IL6, IL6R, INS, INSR, IRS1, JAK2, JUN, JUP, KMT2D, KRT14, LATS1, LCK, MAPK8, MCL1, MDM2, MYC, MYOD1, MYOG, NEDD4L, NF1, NF2, NFKB1, NOS3, NOTCH1, NRG1, PAK1, PAK2, PAX7, PDPK1, PGR, PIM1, PPARG, PRKAA2, PRKACA, PTEN, RAC1, RAF1, RELA, RHEB, RND1, RPS6KB1, SGK1, SOS1, SRC, STAT1, STAT3, STK11, STS, TCF4, TEAD1, TP53, TRADD, TSC2, TWIST1, WNT1, YAP1
Column: pone.0298788.s001.xlsx-List_of_nodes-Model_name; pone.0298788.s001.xlsx-Generic_model-Node; pone.0298788.s001.xlsx-Edge_information-target; pone.0298788.s001.xlsx-MCF-7_model-Node; pone.0298788.s001.xlsx-T-47D_model-Node; and 3 more

Genes (100): ABL1, ABL2, APC, AXIN1, BAD, BAK1, BAX, BCL2, BCL2L11, BID, CASP3, CASP8, CASP9, CDKN2A, CEBPB, CREB1, CTNNB1, CXCL8, CYCS, DCX, DVL1, EGF, EGFR, EIF4E, ERBB2, ERBB3, ESR1, FADD, FAS, FASLG, FOXO1, FOXO3, FZD3, GATA3, GRB2, GRB7, GSK3B, HES1, HEY1, HRAS, HSP90AA1, IGF1, IGF1R, IL1B, IL6, IL6R, INS, INSR, IRS1, JAK2, JUN, JUP, KMT2D, KRT14, LATS1, LCK, MAPK8, MCL1, MDM2, MYC, MYOD1, MYOG, NEDD4L, NF1, NF2, NFKB1, NOS3, NOTCH1, NRG1, PAK1, PAK2, PAX7, PDPK1, PGR, PIM1, PPARG, PRKAA2, PRKACA, PTEN, RAC1, RAF1, RELA, RHEB, RND1, RPS6KB1, SGK1, SOS1, SRC, STAT1, STAT3, STK11, STS, TCF4, TEAD1, TP53, TRADD, TSC2, TWIST1, WNT1, YAP1
Column: pone.0298788.s001.xlsx-Edge_information-source

Genes (10): ABL1, CREB1, FOXO3, IRS1, LATS1, LCK, NF1, PAK2, TCF4, TP53
Column: pone.0298788.s001.xlsx-MCF-7_model-SignalLink_database

Genes (11): ESR1, FOXO3, LATS1, LCK, NF2, NFKB1, PAK2, RELA, SGK1, STAT3, TCF4
Column: pone.0298788.s001.xlsx-T-47D_model-SignalLink_database

Genes (15): ABL1, CREB1, CTNNB1, EGFR, ESR1, FOXO3, JUN, LCK, MYOG, NF2, NFKB1, PAK2, STAT1, STAT3, TWIST1
Column: pone.0298788.s001.xlsx-MDA-MB-468_model-SignalLink_database

Genes (15): EGFR, ESR1, FOXO1, FOXO3, GATA3, JUN, LCK, MAPK8, PGR, RELA, STAT1, STAT3, TCF4, TP53, WNT1
Column: pone.0298788.s001.xlsx-MDA-MB-231_model-SignalLink_database

Genes (10): ABL1, FOXO1, IRS1, KMT2D, LATS1, LCK, NF1, PAK2, PGR, TP53
Column: pone.0298788.s001.xlsx-BT-549_model-SignalLink_database

Genes (7): GATA3, KRAS, NF1, NF2, PIK3CA, PTEN, TP53
Column: pone.0298788.s002.docx-0-HGNC_name

Genes (5): GATA3, NF1, NF2, PTEN, TP53
Column: pone.0298788.s002.docx-0-Model_name

Paper: PMC10889607
